Paper: PMC5489649
Source: Rummagene, which extracts columns of genes from supplementary tables. Genes are given as human symbols even where the study used another organism, and not in the table's order.

Column: ganc-08-517.nxml--c_between_methylation_status_of_MUC4_promoter
Caption: Expression level of mRNATET1TET2TET3AICDAGCM1Dnmt1Dnmt3a
Genes (5): TET1, TET3, TET2, GCM1, AICDA
